Paper: PMC12176472
Source: Rummagene, which extracts columns of genes from supplementary tables. Genes are given as human symbols even where the study used another organism, and not in the table's order.

Column: HUMU2025-8647969.nxml-Table_2-Name_of_gene
Genes (12): CHURC1-FNTB CST1 CXorf49 CXorf49B FMC1-LUC7L2 GIMAP1-GIMAP5 MKX PEDS1-UBE2V1 PRSS2 TBC1D3B TBC1D3D TRDN
